Source: Rummagene, which extracts columns of genes from supplementary tables. Genes are given as human symbols even where the study used another organism, and not in the table's order.

Genes (8): ADIPOQ, CEBPA, GREM2, PPARG, TCF7L2, GAPDH, LEF1, DKK2
Column: main.nxml--Gene

Paper: PMC6831850
